Gene lists read by software from the paper's tables and supplementary files (Rummagene). Names were converted to human gene symbols, whatever the organism studied; row order is not kept.

Genes (917): AADACL3 ABCG4 ABHD13 ACOX1 ACTC1 ADAM10 ADAM19 ADAM23 ADAMTSL1 ADAMTSL3 ADCY3 ADGRA2 ADGRB3 ADM ADO ADRB1 AFAP1 AFF1 AFF3 AFF4 AGGF1 AGO3 AGPS AHCYL1 AIDA AIFM1 ALKAL2 ANGPTL2 ANKIB1 ANKRD12 ANKRD13C ANKRD28 ANKRD44 ANO8 ANP32E APBB2 APH1B APOBEC3F APOL6 APPL1 AQP8 ARF1 ARFGEF1 ARFGEF2 ARHGAP24 ARHGAP29 ARHGEF17 ARID1B ARK2N ARMC1 ARPC2 ARRDC3 ARRDC4 ASB5 ASB7 ASPH ASPN ATG14 ATL3 ATOSA ATP2A2 ATP2B4 ATP6V1B2 ATP7A ATP8B1 ATRX ATXN1 ATXN1L ATXN3 ATXN7 AURKA AXDND1 AXL AZIN1 B3GALT2 BAHCC1 BAZ2B BCAT1 BCAT2 BCL11A BCL11B BCL2L11 BCL9 BLTP1 BMPR2 BRMS1L BSDC1 BSN BTG1 BTG2 BTLA C11orf24 C19orf12 C21orf91 C2CD4C C2orf69 C5orf24 C5orf63 C6orf62 C7orf25 C8orf44-SGK3 CABLES2 CABS1 CACNA1I CADM2 CALN1 CAMK2A CASD1 CAVIN2 CBFA2T3 CBLN4 CCDC186 CCDC89 CCNC CCNE2 CCNJL CCR9 CCSER2 CCT6A CD2AP CD69 CDC42 CDC42BPA CDCA7L CDH10 CDK16 CDKL4 CDKL5 CDKN1C CELF2 CEP350 CEP41 CES5A CFAP263 CHCHD10 CHD9 CHIA CHKA CHM CHMP7 CHRM5 CHST1 CHST7 CHSY3 CIC CLCN5 CLDN11 CLEC16A CLEC3A CLTA CNEP1R1 CNIH1 CNOT4 CNTN4 COG3 COL11A1 COL12A1 COL19A1 COL1A2 COL27A1 COL5A1 COX20 CPEB2 CPEB3 CPEB4 CPNE8 CREB3L2 CSMD1 CSMD3 CTTNBP2 CUL3 CUX1 CXADR CXCL5 CXXC4 CXXC5 DAAM1 DAB2IP DACT1 DBT DCAF6 DCLK2 DCP1A DCX DDIT4 DDX3X DDX3Y DENND1B DENND4B DESI1 DEUP1 DKK3 DMXL1 DNAAF9 DNAJB12 DNAJB9 DNAJC27 DNAJC30 DOCK5 DOCK9 DOK5 DPF3 DPP10 DPY19L4 DPY30 DSC2 DSCAML1 DSTYK DTX2 DUS2 DUSP1 DUSP10 DUSP5 DUSP6 DYNLT3 DYRK2 E2F3 EDAR EDEM1 EDEM3 EFNB3 EFR3A EFR3B EGR2 EID2B EIF4G2 EIF5 EIF5B ELK4 ELOA ELOVL4 ELOVL6 EOMES EPC2 EPG5 EPS8 ERBIN ERC2 ERGIC2 ESRP1 EVI5 EXOC5 EZH2 FAAH2 FAM110B FAM110C FAM117B FAM133B FAM135A FAM13B FAM20C FAM24A FAM47E-STBD1 FAM81A FAR1 FARP1 FASLG FBN1 FBXO28 FBXO33 FBXW7 FCHO2 FECH FGF2 FHIP1B FHIP2A FHL2 FKBP1A FMN2 FMR1 FNBP4 FNDC3B FNIP1 FNIP2 FOSL2 FOXG1 FOXN2 FOXN3 FOXP1 FRMPD3 FRY FRYL FUNDC1 FXR1 FZD10 G3BP2 GAA GALNT7 GAP43 GAS2L3 GATA2 GATA6 GATAD2B GDF11 GEMIN2 GFPT2 GID4 GIGYF2 GIT2 GLCE GLRA1 GLYR1 GNAQ GNPDA2 GOLGA1 GOLGA3 GOLGA4 GOLGA7 GOLGA8A GOLGA8B GOLGA8J GOLGA8M GOLGA8O GOLGA8R GPBP1L1 GPC6 GPM6A GPR137C GPR158 GPR180 GRAMD1B GRAMD2B GRHL1 GRIA1 GRIA3 GRID2 GRIP2 GRM7 GTF2A1 HAND1 HAND2 HAPSTR1 HAS2 HAS3 HBS1L HCN2 HDAC2 HDAC9 HECW1 HERC2 HERPUD2 HES2 HIPK1 HIPK3 HIVEP1 HMBOX1 HNF1B HNMT HNRNPU HOXD10 HP1BP3 HPS6 HS3ST5 HYCC2 IBSP IBTK IDH1 IFIT2 IGF2BP3 IKZF1 IKZF2 IL36B IL6ST IMPA2 INAFM1 INSIG1 IPO5 IQGAP2 IRS2 ITGA5 ITGA6 ITGA8 ITGAV ITM2B ITPR1 ITPRID2 JARID2 JMY JOSD1 JPH2 JRKL KAT2B KBTBD8 KCNA1 KCNC4 KCND2 KCNK10 KCNK3 KCNN3 KCTD2 KIAA0825 KIF3B KIF5B KIF5C KIFBP KLF12 KLF2 KLF4 KLF5 KLF6 KLF8 KLHDC10 KLHL11 KLHL14 KLHL15 KLHL21 KLHL29 KLRF1 KMT2E KMT5B LATS1 LATS2 LDLRAD4 LHFPL2 LIMCH1 LIN54 LMBR1L LMO2 LONRF3 LPIN1 LPP LRATD1 LRCH1 LRP1B LRRC1 LRRC20 LRRC38 LRRC4 LRRC8D LSAMP LUZP1 LYST MACIR MAFK MAGEC2 MAN1A1 MAN2A1 MAP1B MAP2K4 MAP3K20 MAP7D3 MAPK8 MARK1 MAST4 MBNL3 MBOAT2 MCL1 MCOLN2 ME1 MED19 MEF2D MFF MFHAS1 MFN1 MGLL MGST1 MIA3 MICU1 MIER1 MINAR1 MMD MMP10 MMP16 MOAP1 MOB3A MORC3 MOSMO MPP1 MPP7 MRTFB MS4A2 MSR1 MTDH MTF1 MTFMT MTMR9 MYCBP2 MYH9 MYLIP MYO18A MYO1B MYO5A N4BP2 NAGA NCAPH2 NCKAP5 NCOA3 NECAP1 NEDD4L NEFH NEFL NEFM NEO1 NETO1 NF2 NFATC2IP NFIA NFIB NFIC NFIX NFYB NFYC NHERF2 NHLH2 NIPAL1 NIPBL NKX2-3 NKX2-4 NLK NOL4L NOTCH1 NOVA1 NOX4 NPAS3 NPC1 NPNT NR4A3 NRF1 NRG1 NRG4 NRK NSF NSG1 NSMAF NSMF NUFIP2 NUP43 ODAPH OPRM1 OSBPL5 OTUD3 OTUD4 OTUD6B OXSR1 P2RY13 P3H3 P3R3URF-PIK3R3 PAIP1 PALLD PALM2AKAP2 PANK1 PANK3 PAPOLA PAPOLB PAPSS2 PAX3 PAX9 PAXBP1 PAXIP1 PBLD PCDH11X PCDH11Y PCDH7 PCDH9 PCGF3 PCK1 PCMTD1 PCOLCE2 PCTP PCYT1B PDE10A PDE1A PDS5B PDXDC1 PDZD2 PDZD8 PEAK1 PER2 PEX5L PFN2 PGAM1 PGBD2 PHF3 PHLDA1 PHLPP2 PHTF2 PIAS1 PIAS4 PIK3AP1 PIK3CA PIK3CB PIK3R1 PIK3R3 PIKFYVE PIP4K2C PIP5K1C PITPNA PITPNC1 PITPNM2 PKDCC PLCL2 PLD1 PLEKHA1 PLEKHB2 PLEKHG3 PLEKHM1 PLGLB1 PLGLB2 PLXDC2 PNISR POLK PPARGC1B PPCS PPP1R12A PPP1R12C PPP1R1C PPP1R37 PRAMEF1 PRDM13 PRKAR2B PRKCE PRRC2B PRSS12 PSMD14 PTAFR PTAR1 PTEN PTF1A PTGER4 PTGES2 PTGFR PTPN14 PTPRD PTPRJ PTPRK PTPRO PUS7 QKI QSER1 RAB14 RAB23 RAB3C RAB8B RABGAP1L RAD21 RANBP9 RAP1A RAP1B RAP2C RASSF3 RBFOX2 RBL2 RBM27 RBM47 RBPJ RBPMS2 REST REV3L REXO1 RFX1 RFX7 RGL1 RGS17 RGS3 RGS7BP RHPN2 RIC1 RIF1 RIMBP2 RIMS2 RNF11 RNF141 RNF157 RNF180 RNF38 RNF4 RNF44 ROBO1 ROBO2 RORA RPL15 RPL22L1 RPL9 RPS6KA4 RPS6KB1 RRBP1 RRN3 RSBN1 RSRC1 RUNX1T1 S1PR1 SATB2 SBNO1 SCAF11 SCAI SCN3A SCN8A SCRG1 SCUBE3 SEC24A SEC31B SEL1L3 SELENOT SEMA3A SEMA6D SENP6 SERINC5 SERTAD2 SERTAD3 SESN3 SESTD1 SETD5 SETD7 SFMBT2 SFXN1 SGK1 SGK3 SGPP1 SH3D19 SH3PXD2A SHOX SIK1 SIM2 SIRT6 SKI SLC10A7 SLC11A2 SLC12A2 SLC12A5 SLC17A6 SLC24A3 SLC25A16 SLC25A32 SLC25A36 SLC30A7 SLC32A1 SLC37A3 SLC38A11 SLC38A2 SLC39A12 SLC39A6 SLC39A8 SLC45A4 SLC4A10 SLC4A7 SLC4A8 SLC52A1 SLC5A12 SLC5A7 SLC6A1 SLC7A11 SLC7A6 SLC9A1 SLC9A2 SLC9A7 SLITRK5 SLX4 SMAD6 SMAD7 SMU1 SMURF1 SNAI1 SNAI2 SNAP47 SNAP91 SNAPC1 SNN SNX13 SNX2 SOCS5 SOCS6 SOSTDC1 SOX11 SOX4 SPHK2 SPMIP1 SPOCK2 SPRR2B SPRR2E SPRYD4 SPTBN4 SRPK2 SRPRA SRSF3 SSBP2 ST6GAL2 STARD13 STEAP2 STEAP4 STK39 STRN STRN3 STX17 STYX SYN2 SYNDIG1 SYNJ1 SYNPO2 SYT1 SZRD1 TACC2 TAF1 TAFA1 TAGAP TBC1D12 TBC1D19 TBC1D8 TBC1D8B TBL1XR1 TBX3 TCF21 TCFL5 TEAD1 TECPR2 TEF TENT4A TENT4B TESK1 TET2 TEX2 TFAP2E TFDP2 TGIF1 TLR4 TMCC1 TMEM119 TMEM184B TMEM229A TMEM255A TMEM267 TMEM50B TMEM87A TMEM87B TMF1 TMSB4Y TNPO1 TNRC6B TOB1 TOB2 TPBGL TPCN1 TPPP TRAF3 TRAK2 TRHDE TRIM33 TRIM36 TRIM6 TRIO TRIP12 TRIP13 TSC1 TSSK6 TSTD2 TTC14 TTC17 TTC28 TTC9 TULP4 TWF1 TWIST1 TYW2 UBASH3B UBE2W UBE2Z UBXN4 UCHL5 UGP2 ULK1 USF2 USP28 USP36 USP44 USP45 USP9Y UVRAG VASH2 VDAC2 VEZF1 VPS4B VPS54 VSIG10 VWA5B2 WASL WDFY3 WDR20 WDR81 WWC1 WWP2 XPNPEP3 XRN1 XYLT2 YIPF4 ZBTB18 ZBTB20 ZBTB46 ZC2HC1A ZDHHC21 ZDHHC3 ZDHHC5 ZEB2 ZFAND1 ZFC3H1 ZFHX3 ZFHX4 ZFYVE21 ZNF140 ZNF17 ZNF224 ZNF230 ZNF24 ZNF280D ZNF287 ZNF385B ZNF385D ZNF469 ZNF512B ZNF521 ZNF532 ZNF595 ZNF597 ZNF711 ZNF716 ZNF721 ZNF776 ZNF804A ZNF827
Column: 41598_2026_39715_MOESM4_ESM.xlsx-Sheet1-Gene_Symbol

Paper: PMC12982512
